Paper: PMC10157260
Gene lists read by software from the paper's tables and supplementary files (Rummagene). Names were converted to human gene symbols, whatever the organism studied; row order is not kept.

Column: Table1.xlsx-Sheet1-Gene
Caption: Click here for additional data file
Genes (9): CD27, CD274, CD80, CD86, ICOS, IDO1, LAG3, PDCD1LG2, TIGIT
